Paper: PMC4664757 (part 7 of 13)
Source: Rummagene, which extracts columns of genes from supplementary tables. Genes are given as human symbols even where the study used another organism, and not in the table's order.

Column: mmc1.xlsx-R2H3-Indian; mmc1.xlsx-R2H3-Human
Genes (192): ABCC5, ABHD5, ABHD6, ACAP2, ACTL6A, ADIPOQ, ALCAM, ALDH1L1, AP2M1, ARL6, ARMC8, ATG3, ATG7, ATP1B3, ATP2C1, ATP6V1A, B3GALNT1, B4GALT4, BAP1, BCL6, CAV3, CCR1, CCR2, CD200, CD47, CD80, CD86, CEP70, CEP97, CFAP91, CGGBP1, CHCHD6, CHMP2B, CLDN1, CLDN11, CLRN1, CMC1, CMSS1, CMTM6, CMTM7, CRBN, CRTAP, CSTA, CTNNB1, CYB561D2, DAG1, DCUN1D1, DLG1, DRD3, EAF2, EDEM1, EHHADH, EIF2B5, EIF4E3, EIF5A2, ELP6, ENTPD3, FAIM, FGF12, FHIT, FOXP1, FSTL1, GBE1, GFM1, GHRL, GK5, GMPS, GNAI2, GNB4, GPR160, GTPBP8, GXYLT2, HCLS1, HDAC11, IFT57, IGSF11, IL1RAP, IL20RB, ILDR1, IQSEC1, ITGB5, JAGN1, KCNAB1, KCNH8, KCNMB2, KLHDC8B, KLHL24, KPNA1, LAMP3, LRRN1, LYZL4, LZTFL1, MAP4, MAPKAPK3, MB21D2, MITF, MLF1, MME, MOBP, MSL2, NAA50, NCK1, NDUFAF3, NLGN1, NR1I2, OXNAD1, OXSR1, OXTR, P2RY1, P2RY12, PAK2, PARL, PCCB, PDCD10, PDE12, PEX5L, PIK3CA, PLSCR4, POU1F1, PPARG, PPP2R3A, PRICKLE2, PSMD6, QTRT2, RAB6B, RABL3, RAF1, RBM5, RBP2, RIOX2, RNF7, ROPN1B, RSRC1, SACM1L, SATB1, SCHIP1, SEC13, SEC22A, SEC22C, SEC62, SENP5, SERPINI1, SETD5, SIAH2, SLC15A2, SLC25A20, SLC25A26, SLC35A5, SLC41A3, SLC6A1, SLC6A11, SLC7A14, SLMAP, SMC4, SNRK, SRPRB, ST6GAL1, SUCLG2, SYNPR, TAFA1, TAGLN3, TBC1D5, TBCCD1, TEX264, TFDP2, TFG, TFRC, TGFBR2, TM4SF18, TMEM108, TMEM39A, TMEM45A, TNFSF10, TNIK, TOMM70, TOP2B, TOPBP1, TRA2B, TRPC1, TUSC2, UBA3, UBE2E2, UBP1, UMPS, UQCRC1, USP13, VGLL4, VIPR1, WDR82, WNT7A, ZBTB38, ZMAT3

Column: mmc1.xlsx-R3H7_21-Indian_Gene
Genes (217): ABCB1, ACTL6B, ACTR3B, AGK, AGR2, AKR1B1, ANKIB1, ANKMY2, ASZ1, ATP5PO, AVL9, AZGP1, BACH1, BAZ1B, BCAP29, BLVRA, BPGM, BRI3, BTG3, BUD23, BZW2, C2CD2, CALU, CAPZA2, CAV1, CAV2, CBR3, CBX3, CCDC126, CCL24, CCM2, CCT8, CD36, CDCA7L, CDK5, CDK6, CEP41, CFTR, CHCHD2, CHCHD3, CHN2, CLDN12, CLDN14, CLDN8, CNPY4, COA1, COL1A2, COX19, COXFA4, CSTB, CTTNBP2, CUX1, CYP3A4, CYP3A43, CYP3A5, CYP3A7, DMTF1, DNAJB6, DNAJB9, DNAJC2, DNAJC30, DUS4L, DYNC1I1, DYRK1A, EIF4H, ELAPOR2, ELMO1, EPHB6, EZH2, FAM133B, FAM221A, FAM3C, FGL2, FKBP14, FOXP2, GABPA, GAL3ST4, GALNT17, GCC1, GGCT, GIMAP2, GIMAP4, GNG11, GPNMB, GPR22, GPR37, GPR85, GRB10, GRIK1, GRM8, GTF2I, GTF2IRD1, HBP1, HECW1, HNRNPA2B1, HTR5A, HYCC1, ICA1, IFNAR1, IFRD1, IFT22, IGFBP3, IL6, IMMP2L, ITGB8, KBTBD2, KCND2, KDELR2, KLHL7, KRIT1, LANCL2, LCA5L, LRRC4, MALSU1, MEST, MET, MIOS, MKLN1, MRM2, MRPS33, MTPN, MX1, MX2, NCAPG2, NDUFA5, NEUROD6, NPC1L1, NPSR1, NPY, NT5C3A, NUDCD3, NUDT1, NUP42, OR2A2, ORAI2, ORC5, PAPOLB, PDAP1, PHTF2, PIK3CG, PKNOX1, PLEKHA8, PNPLA8, POLD2, POR, PPIA, PPP1R17, PRMT2, PRSS37, PSMA2, PTN, PTPRZ1, PWP2, RAB19, RALA, RAMP3, RAPGEF5, RFC2, RHEB, RINT1, RNF133, RPA3, RSBN1L, RSPH1, RUNX1, S100B, SEMA3C, SETD4, SFRP4, SKAP2, SLC35B4, SMURF1, SNX10, SOSTDC1, SP4, SRI, SRPK2, SSBP1, ST7, STARD3NL, STX1A, SUMO3, SYPL1, TAC1, TAS2R39, TAX1BP1, TCAF2, TES, TIAM1, TMED4, TMEM168, TMEM196, TMEM209, TMEM213, TMEM248, TMEM50B, TMUB1, TNPO3, TOMM7, TPST1, TRAPPC10, TRIM24, UBE2G2, UBE2H, USP16, VKORC1L1, VPS26C, VSTM2A, WASL, WEE2, WNT2, YKT6, YWHAG, ZKSCAN1, ZNF655, ZNF862, ZSCAN25

Column: mmc1.xlsx-R3H7_21-Human_Gene
Genes (669): AASS, ABCA13, ABCB1, ABCB4, ABCB5, ABCB8, ABCF2, ABCG1, ACTL6B, ACTR3B, ACTR3C, ADAM22, ADAMTS5, ADAP1, ADARB1, ADCK2, ADCY1, ADCYAP1R1, AEBP1, AGAP3, AGBL3, AGFG2, AGK, AGMO, AGPAT3, AHCYL2, AHR, AIMP2, AKAP9, AKR1B10, AKR1B15, AKR1D1, AMPH, AMZ1, ANKIB1, ANKMY2, ANKRD7, ANLN, AOAH, AOC1, APP, ARHGEF5, ARMC10, ASB10, ASB15, ASB4, ASNS, ASZ1, ATG9B, ATP5MF, ATP5MF-PTCD1, ATP5PF, ATP5PO, ATP6V0A4, ATXN7L1, AUTS2, AVL9, B3GALT5, BACE2, BACH1, BAIAP2L1, BAZ1B, BBS9, BCAP29, BET1, BLVRA, BMPER, BRAF, BRWD1, BTG3, BUD31, BZW2, C1GALT1, C2CD2, C7orf33, CACNA2D1, CADPS2, CALCR, CALD1, CALN1, CALU, CAMK2B, CAPZA2, CARD11, CASD1, CAV1, CAV2, CBLL1, CBR1, CBR3, CBS, CCDC126, CCDC136, CCDC146, CCDC71L, CCM2, CD36, CDCA7L, CDHR3, CDK13, CDK14, CDK6, CEP41, CFAP298, CFAP410, CFAP69, CFTR, CHAF1B, CHCHD3, CHLSN, CHN2, CHODL, CHPF2, CHRM2, CLCN1, CLDN12, CLDN14, CLEC2L, CLEC5A, CLIC6, CLIP2, CNOT4, CNPY1, CNTNAP2, COA1, COBL, COG5, COL18A1, COL26A1, COL28A1, COPG2, COX19, CPA2, CPA4, CPA5, CPED1, CPSF4, CPVL, CRCP, CREB3L2, CREB5, CRHR2, CROT, CRPPA, CRYZL1, CTTNBP2, CUL1, CUX1, CXADR, CYCS, CYP2W1, CYP3A4, CYP3A43, CYP3A5, CYP3A7, CYP3A7-CYP3A51P, CYTH3, CYYR1, DAGLB, DBF4, DDC, DENND11, DENND2A, DGKB, DGKI, DLD, DLX6, DMTF1, DNAAF5, DNAH11, DNAJB6, DNAJC2, DOCK4, DOP1B, DPP6, DPY19L1, DRC11L, DSCAM, DUS4L, DYNC1I1, DYNC2I1, DYRK1A, EEPD1, EFCAB10, EGFR, EIF2AK1, EIF3B, ELAPOR2, ELMO1, EN2, EPCIP, EPDR1, EPHB6, ERG, ERV3-1, ESYT2, ETS2, ETV1, EVA1C, EVX1, EXOC4, EZH2, FAM131B, FAM133B, FAM180A, FAM185A, FAM20C, FAM221A, FAM3B, FAM3C, FASTKD4, FBXL13, FIGNL1, FKBP14, FKBP6, FKBP9, FLNC, FMC1-LUC7L2, FOXK1, FOXP2, FSCN1, GABPA, GALNT11, GALNT17, GALNTL5, GART, GATAD1, GCK, GET1, GIMAP1, GIMAP1-GIMAP5, GIMAP2, GIMAP5, GIMAP8, GLCCI1, GLI3, GNA12, GNAI1, GNAT3, GNGT1, GPNMB, GPR22, GRB10, GRID2IP, GRIK1, GRM3, GRM8, GSAP, GSDME, GTPBP10, GUSB, H2AZ2, HDAC9, HECW1, HEPACAM2, HERPUD2, HGF, HIBADH, HIP1, HIPK2, HLCS, HMGN1, HNRNPA2B1, HOXA1, HOXA10, HOXA11, HOXA2, HOXA3, HSF2BP, HTR5A, HUNK, HUS1, HYAL4, HYCC1, ICA1, IFNAR1, IFNGR2, IFRD1, IGF2BP3, IGFBP1, IGSF5, IKZF1, IL10RB, IMMP2L, ING3, INHBA, INSIG1, INTS1, IQCE, IQUB, ITGB2, ITGB8, ITPRID1, ITSN1, JAM2, JAZF1, KBTBD2, KCND2, KCNE1, KCNH2, KCNJ15, KCNJ6, KCP, KDELR2, KDM7A, KIAA1549, KLHDC10, KLHL7, KLRG2, KMT2C, KMT2E, KPNA7, KRIT1, LAMB1, LAMB4, LANCL2, LCA5L, LHFPL3, LIMK1, LIPI, LMBR1, LMTK2, LOC728743, LRGUK, LRRC4, LRRC61, LRRC72, LRRD1, LSM8, LTN1, LUC7L2, MACC1, MAD1L1, MAGI2, MALSU1, MAP3K7CL, MATCAP2, MDFIC, MEOX2, MEST, MET, METTL27, METTL2B, MGAM, MINDY4, MIOS, MIS18A, MKLN1, MKRN1, MMD2, MORC3, MRAP, MRPS6, MTERF1, MTPN, MTURN, MUC12, MUC17, MUC3A, MX1, MX2, MYO1G, NACAD, NAMPT, NAPEPLD, NCAM2, NCAPG2, NDUFA5, NDUFB2, NDUFV3, NFE2L3, NIPSNAP2, NME8, NOBOX, NOD1, NOM1, NOS3, NPC1L1, NPSR1, NPVF, NPY, NRCAM, NRF1, NRIP1, NT5C3A, NUB1, NUDCD3, NUP205, NUP42, NXPH1, NYAP1, OGDH, OLIG2, OPN1SW, OR2A25, OR6V1, ORC5, OSBPL3, PARP12, PAX4, PAXBP1, PCLO, PCOLCE, PCP4, PDE1C, PDE9A, PDIA4, PDXK, PEX1, PHF14, PHTF2, PIK3CG, PKD1L1, PKNOX1, PLEKHA8, PLXNA4, PMPCB, PMS2, PNPLA8, PODXL, POLR2J2, POM121, POM121C, POMZP3, PON1, PON2, PON3, POR, POT1, POTED, POU6F2, PPP1R17, PPP1R3A, PPP1R9A, PRDM15, PRKAG2, PRKAR1B, PRKAR2B, PRR15, PRSS1, PSMC2, PTN, PTPN12, PTPRN2, PTPRZ1, PURB, PUS7, PWP2, RAB19, RABGEF1, RAC1, RADIL, RALA, RAPGEF5, RASA4, RASA4B, RBM28, RBM33, RBM48, RCAN1, RELN, REPIN1, RFC2, RHBDD2, RHEB, RINT1, RIPK4, RIPPLY3, RNF133, RNF216, RNF32, RPA3, RRP1B, RSBN1L, RUNDC3B, RUNX1, RWDD2B, SAMSN1, SAMTOR, SAP25, SCAF4, SCIN, SCRN1, SDHAF3, SDK1, SEC61G, SEM1, SEMA3A, SEMA3C, SEMA3D, SEMA3E, SETD4, SFRP4, SH3BGR, SIM2, SKAP2, SLC13A1, SLC13A4, SLC25A13, SLC25A40, SLC26A3, SLC26A4, SLC26A5, SLC29A4, SLC35B4, SLC37A1, SLC37A3, SLC4A2, SLC5A3, SLX9, SMARCD3, SMIM11, SMIM30, SMO, SMURF1, SND1, SNX10, SNX13, SOD1, SON, SP4, SPAM1, SPDYE2, SPDYE2B, SPDYE3, SPDYE5, SPDYE8, SPMIP4, SPMIP7, SRI, SRPK2, SRRM3, SRRT, SSBP1, SSMEM1, ST7, STARD3NL, STEAP1, STEAP1B, STEAP2, STEAP4, STK17A, STK31, STMP1, STRA8, STRIP2, STYXL1, SUGCT, SUMF2, SUN1, SUN3, SVOPL, SYNJ1, SYPL1, TARP, TAX1BP1, TBX20, TBXAS1, TCAF1, TCAF2, TCP10L, TECPR1, TES, TEX47, TFEC, TFF2, TFPI2, TFR2, THAP5, THSD7A, TIAM1, TMEM130, TMEM140, TMEM168, TMEM176A, TMEM176B, TMEM178B, TMEM196, TMEM209, TMEM225B, TMEM243, TMEM50B, TMEM60, TMPRSS15, TMPRSS2, TNPO3, TNRC18, TNS3, TOMM7, TPK1, TPST1, TRAPPC10, TRIL, TRIM24, TRIM4, TRIM50, TRPM2, TRPV5, TRRAP, TSGA13, TSPAN12, TSPAN13, TSPAN33, TSPEAR, TTC3, TYW1, TYW1B, UBASH3A, UBE2H, UBE3C, UBN2, UFSP1, UMAD1, UMODL1, UPK3B, UPK3BL1, URB1, URGCP, URGCP-MRPS24, USP16, USP25, USP42, VKORC1L1, VOPP1, VPS26C, VPS37D, VPS41, VPS50, VSTM2A, VWC2, VWDE, WASL, WDR4, WDR91, WEE2, WIPF3, WIPI2, WNT16, WNT2, XRCC2, YAE1, YWHAG, ZAN, ZC3HAV1, ZC3HAV1L, ZC3HC1, ZKSCAN5, ZNF117, ZNF12, ZNF273, ZNF277, ZNF282, ZNF398, ZNF425, ZNF713, ZNF716, ZNF736, ZNF746, ZNF777, ZNF783, ZNF789, ZNF800, ZNF804B, ZNF853, ZNF862, ZNHIT1, ZNRF2, ZPBP, ZSCAN25

Column: mmc1.xlsx-R3H7_21-Indian; mmc1.xlsx-R3H7_21-Human
Genes (147): ABCB1, ACTL6B, ACTR3B, AGK, ANKIB1, ANKMY2, ASZ1, ATP5PO, AVL9, BACH1, BAZ1B, BCAP29, BLVRA, BTG3, BZW2, C2CD2, CALU, CAPZA2, CAV1, CAV2, CBR3, CCDC126, CCM2, CD36, CDCA7L, CDK6, CFTR, CHCHD3, CHN2, CLDN12, CLDN14, COA1, COX19, CTTNBP2, CYP3A4, CYP3A43, CYP3A5, CYP3A7, DMTF1, DNAJB6, DNAJC2, DUS4L, DYRK1A, ELAPOR2, ELMO1, EPHB6, EZH2, FAM133B, FAM3C, FKBP14, FOXP2, GABPA, GALNT17, GIMAP2, GPNMB, GPR22, GRB10, GRIK1, GRM8, HECW1, HNRNPA2B1, HTR5A, HYCC1, ICA1, IFNAR1, IFRD1, IMMP2L, ITGB8, KBTBD2, KCND2, KDELR2, KLHL7, KRIT1, LANCL2, LCA5L, LRRC4, MALSU1, MEST, MET, MIOS, MKLN1, MTPN, MX1, MX2, NCAPG2, NDUFA5, NPC1L1, NPSR1, NPY, NUDCD3, NUP42, ORC5, PHTF2, PIK3CG, PKNOX1, PLEKHA8, PNPLA8, POR, PTN, PTPRZ1, PWP2, RAB19, RALA, RAPGEF5, RFC2, RHEB, RINT1, RNF133, RPA3, RSBN1L, RUNX1, SEMA3C, SETD4, SFRP4, SKAP2, SLC35B4, SMURF1, SNX10, SP4, SRI, SRPK2, SSBP1, ST7, STARD3NL, SYPL1, TAX1BP1, TES, TIAM1, TMEM168, TMEM196, TMEM209, TMEM50B, TNPO3, TOMM7, TPST1, TRAPPC10, TRIM24, UBE2H, USP16, VKORC1L1, VPS26C, VSTM2A, WASL, WEE2, WNT2, YWHAG, ZNF862

Column: mmc1.xlsx-R4H6-Indian_Gene
Genes (204): ACOT13, ADGB, ADTRP, AGPAT1, AIG1, AKAP12, ANKRD6, ASF1A, BAG2, BEND6, BLOC1S5, CAP2, CCDC167, CCHCR1, CCND3, CD2AP, CD83, CD9, CDC40, CDC50A, CDC5L, CDKN1A, CDSN, CENPW, CEP57L1, CLVS2, CMTR1, CNKSR3, CNPY3, CNR1, COL10A1, CRISP1, CYB5R4, CYP39A1, DEFB114, DHX16, DUSP22, ECHDC1, EEF1E1, EFHC1, ELOVL4, ENPP4, EXOC2, FAM162B, FAXC, FBXL4, FBXO9, FGD2, FIG4, FLOT1, FOXP4, FRS3, FUT9, GABBR1, GCLC, GFOD1, GINM1, GJA1, GLO1, GLYATL3, GMDS, GMNN, GRM1, GSTA1, GSTA2, GSTA3, GSTA4, GTF2H4, GTPBP2, H1-6, HDDC2, HEY2, HFE, HINT3, HLA-DQA1, HS3ST5, IFNGR1, IPCEF1, IRAK1BP1, IRF4, KCNK17, KCNQ5, KCTD20, KHDC1, KIAA0408, KLHL32, LCA5, LMBRD1, LRRC1, LRRC73, LY6G6C, MAD2L1BP, MCHR2, MCM3, MDFI, MEA1, MED23, METTL24, MICB, MLN, MMUT, MOXD1, MPC1, MRAP2, MRPS18A, MRPS18B, MYO6, NFYA, NMBR, NOL7, NR2E1, NRSN1, NT5DC1, NUDT3, NUP153, NUS1, OPRM1, OR2B3, OSTM1, PACRG, PAK1IP1, PDSS2, PEX3, PHACTR1, PKIB, PLAGL1, PLG, POLR1D, POPDC1, POPDC3, PPIL4, PPP1R11, PREP, PRIM2, PRL, PRR3, PRRC2A, PRSS35, PSMB1, PSMB9, PSMG4, PTK7, QRSL1, RHAG, RING1, RMND1, RNASET2, RNF144B, RNF8, RPF2, RPL10A, RPL7L1, RWDD1, SACK1B, SEC63, SERINC1, SERPINB1, SERPINB9, SHPRH, SLC16A10, SLC17A5, SLC18B1, SLC25A27, SLC35A1, SLC35B3, SLC35F1, SMPD2, SNAP91, SNRNP48, SNX14, SNX3, SOBP, SSR1, STK38, STX7, SUPT3H, SYNCRIP, TAAR1, TAB2, TAPBP, TCP1, TFB1M, TFEB, TMEM170B, TNFAIP3, TPD52L1, TRAF3IP2, TRAM2, TRAPPC3L, TRMT11, TSPYL4, UFL1, UQCC2, UST, VEGFA, VIP, VTA1, WTAP, XPO5, YIPF3, ZBTB2, ZDHHC14, ZNF322, ZNF451

Column: mmc1.xlsx-R4H6-Human_Gene
Genes (659): ABCC10, ACOT13, ADAT2, ADGB, ADGRB3, ADGRF1, ADGRF4, ADGRF5, ADGRG6, ADTRP, AFDN, AFG1L, AGPAT4, AHI1, AIG1, AK9, AKAP12, AKAP7, AKIRIN2, ALDH5A1, ALDH8A1, AMD1, ANKRD6, ANKRD66, ANKS1A, ARFGEF3, ARG1, ARHGAP18, ARID1B, ARMC12, ARMC2, ASCC3, ASF1A, ATG5, ATXN1, B3GAT2, BACH2, BCKDHB, BEND3, BEND6, BICRAL, BLOC1S5, BLTP3A, BMP5, BMP6, BPHL, BRD2, BRPF3, BTBD9, BTN1A1, BTN3A1, BTN3A2, BTN3A3, BYSL, C2, C4A, C4B, C4B_2, C6orf118, C6orf132, C6orf136, C6orf163, C6orf52, C6orf58, C6orf89, CAGE1, CALHM4, CAP2, CAPN11, CARMIL1, CASP8AP2, CCDC167, CCDC170, CCDC28A, CCHCR1, CCNC, CCND3, CCR6, CD109, CD2AP, CD83, CDC40, CDC50A, CDC5L, CDK19, CDKAL1, CDYL, CENPQ, CENPW, CEP162, CEP57L1, CEP85L, CFAP206, CGA, CGAS, CILK1, CLDN20, CLIC1, CLIC5, CLVS2, CMTR1, CNKSR3, COL12A1, COL19A1, COL21A1, COL9A1, COQ3, CPNE5, CRIP3, CRISP1, CRISP2, CRISP3, CSNK2B, CUL7, CUL9, CUTA, CYB5R4, CYP39A1, DAAM2, DACT2, DCBLD1, DCDC2, DCPH1, DDO, DEF6, DEFB110, DEFB112, DEK, DHX16, DLK2, DLL1, DNAH8, DNPH1, DOP1A, DRC5, DSE, DSP, DST, DTNBP1, DUSP22, E2F3, ECHDC1, ECI2, ECT2L, EDN1, EEF1E1, EFHC1, EHMT2, ELOVL2, ELOVL4, ELOVL5, ENPP1, ENPP3, ENPP4, ENPP5, EPB41L2, EPHA7, EPM2A, ERMARD, ERVFRD-1, ESR1, EXOC2, EYA4, EYS, EZR, F13A1, FAM120B, FAM135A, FAM162B, FAM184A, FAM229B, FAM8A1, FANCE, FARS2, FAXC, FBXL4, FBXO5, FBXO9, FGD2, FIG4, FILIP1, FKBP5, FLOT1, FNDC1, FOXO3, FOXP4, FRK, FRMD1, FUCA2, FUT9, FYN, GABBR1, GABRR1, GABRR2, GCLC, GCM1, GCM2, GCNT2, GFOD1, GFRAL, GJA1, GJB7, GLO1, GLP1R, GLYATL3, GMDS, GMPR, GNL1, GOPC, GPLD1, GPR63, GPRC6A, GPX5, GPX6, GRIK2, GRM1, GRM4, GSTA1, GSTA2, GSTA3, GSTA4, GTF2H5, GUCA1A, H2AC14, H2AC6, H2AC7, H2BC13, H2BC5, H3C11, H3C4, HACE1, HBS1L, HCRTR2, HDAC2, HDDC2, HECA, HEY2, HFE, HINT3, HIVEP1, HIVEP2, HLA-DMA, HLA-DMB, HLA-DOA, HLA-DPA1, HLA-DPB1, HLA-DQA2, HLA-DRB1, HLA-DRB5, HLA-F, HMGCLL1, HMGN3, HSPA1B, HTR1B, HTR1E, IBTK, ID4, IFNGR1, IGF2R, IL17A, IL20RA, IL22RA2, ILRUN, IMPG1, IP6K3, IPCEF1, IRAK1BP1, IRF4, IYD, JARID2, KATNA1, KCNK16, KCNK17, KCNK5, KCNQ5, KCTD20, KDM1B, KHDC1, KHDC1L, KHDRBS2, KIAA0319, KIAA0408, KIF13A, KIF25, KIF6, KLHL32, KPNA5, L3MBTL3, LAMA2, LAMA4, LATS1, LCA5, LEMD2, LIN28B, LMBRD1, LPA, LRFN2, LRP11, LRRC1, LRRC73, LTV1, LY86, LYRM4, MAD2L1BP, MAK, MAN1A1, MANEA, MAP3K4, MAP3K5, MAP3K7, MAP7, MAPK14, MAS1, MBOAT1, MCHR2, MCM3, MCM9, MDC1, MDFI, MDGA1, MDN1, ME1, MEA1, MED20, MED23, MEI4, MEP1A, METTL24, MICA, MICAL1, MLIP, MLN, MMS22L, MMUT, MOCS1, MOXD1, MPC1, MPIG6B, MRAP2, MRPL14, MRPS10, MRPS18A, MRS2, MSH5, MTCH1, MTCL3, MTFR2, MTHFD1L, MTO1, MTRES1, MTRF1L, MUC22, MYB, MYLIP, MYLK4, MYO6, NCOA7, NCR2, NCR3, NDUFAF4, NEDD9, NFKBIE, NFYA, NHSL1, NKAIN2, NMBR, NOTCH4, NOX3, NQO2, NR2E1, NT5DC1, NT5E, NUDT3, NUP153, NUP43, NUS1, OGFRL1, OPN5, OPRM1, ORC3, PACRG, PACSIN1, PAK1IP1, PAQR8, PBOV1, PDE10A, PDE7B, PDSS2, PEX3, PEX6, PEX7, PGC, PGM3, PHACTR1, PHACTR2, PHF1, PHF3, PHIP, PI16, PKHD1, PKIB, PLA2G7, PLAGL1, PLEKHG1, PLG, PLN, PM20D2, PNISR, PNLDC1, PNPLA1, PNRC1, POLH, POPDC1, PPARD, PPIL1, PPIL4, PPIL6, PPP1R14C, PPP2R5D, PRDM1, PRDM13, PREP, PRICKLE4, PRIM2, PRKN, PRL, PRP4K, PRRC2A, PRSS35, PSORS1C1, PTCHD4, PTK7, PTPRK, PXDC1, PXT1, QKI, QRSL1, RAB23, RAB32, RAB44, RAET1E, RAET1G, RANBP9, RARS2, RCAN2, REPS1, REV3L, RFX6, RGS17, RHAG, RIMS1, RIOK1, RIPK1, RIPOR2, RMND1, RNASET2, RNF144B, RNF182, RNF217, RNF8, RNGTT, ROS1, RPF2, RPL7L1, RPP40, RPS10, RPS10-NUDT3, RPS6KA2, RRAGD, RREB1, RSPH3, RSPH4A, RSPH9, RSPO3, RTN4IP1, RUNX2, RWDD1, RWDD2A, RXRB, SACK1B, SAMD3, SAMD5, SASH1, SAYSD1, SCAF8, SCGN, SCML4, SCUBE3, SEC63, SENP6, SERAC1, SERINC1, SERPINB1, SERPINB6, SERPINB9, SESN1, SFTA2, SGK1, SH3BGRL2, SHPRH, SIM1, SIRT5, SLC16A10, SLC17A1, SLC17A2, SLC17A3, SLC17A4, SLC17A5, SLC18B1, SLC22A16, SLC22A2, SLC22A23, SLC22A3, SLC25A27, SLC26A8, SLC29A1, SLC2A12, SLC35A1, SLC35B2, SLC35B3, SLC35F1, SMAP1, SMIM13, SMIM8, SMOC2, SMPD2, SMPDL3A, SNAP91, SNRNP48, SNX14, SNX3, SNX9, SOBP, SOD2, SOX4, SPACA1, SPATS1, SPDEF, SRF, SRPK1, SRSF12, SRSF3, STK38, STMND1, STX11, STX7, STXBP5, SUPT3H, SYCP2L, SYNCRIP, SYNE1, SYNGAP1, SYNJ2, SYTL3, TAAR1, TAAR2, TAB2, TAGAP, TBC1D22B, TBC1D32, TBC1D7, TBXT, TCF21, TCP11, TDP2, TDRD6, TEAD3, TFAP2A, TFAP2B, TFAP2D, TFB1M, TFEB, THBS2, THEMIS, TIAM2, TINAG, TJAP1, TMEM14A, TMEM14C, TMEM151B, TMEM170B, TMEM181, TMEM200A, TMEM217, TMEM244, TMEM63B, TNF, TNFAIP3, TNFRSF21, TNXB, TPD52L1, TPMT, TRAF3IP2, TRAM2, TRAPPC3L, TRDN, TREM1, TREM2, TREML1, TREML2, TREML4, TRERF1, TRIM15, TRIM26, TRIM38, TRIM39-RPP21, TRIM40, TRMT11, TSBP1, TSTD3P, TTBK1, TTK, TTLL2, TUBB2B, TUBE1, TULP1, TULP4, TXLNB, TXNDC5, UBE2J1, UBE3D, UBR2, UNC5CL, UNC93A, USP45, USP49, UST, UTRN, VARS2, VEGFA, VNN1, VNN2, VPS52, VTA1, VWA7, WASF1, WDR27, WRNIP1, WTAP, XPO5, ZBTB2, ZBTB24, ZC2HC1B, ZC3H12D, ZDHHC14, ZFAND3, ZKSCAN4, ZNF165, ZNF184, ZNF292, ZNF318, ZNF322, ZNF391, ZNF451, ZNF76, ZSCAN12, ZSCAN23, ZSCAN31, ZUP1

Column: mmc1.xlsx-R4H6-Indian; mmc1.xlsx-R4H6-Human
Genes (153): ACOT13, AIG1, AKAP12, ANKRD6, ASF1A, BEND6, CAP2, CCDC167, CCHCR1, CCND3, CD2AP, CD83, CDC40, CDC50A, CDC5L, CENPW, CEP57L1, CLVS2, CNKSR3, CRISP1, CYB5R4, CYP39A1, DHX16, DUSP22, ECHDC1, EEF1E1, EFHC1, ELOVL4, ENPP4, EXOC2, FAM162B, FAXC, FBXL4, FBXO9, FGD2, FIG4, FLOT1, FOXP4, FUT9, GABBR1, GCLC, GFOD1, GJA1, GLO1, GLYATL3, GMDS, GRM1, GSTA1, GSTA2, GSTA3, GSTA4, HDDC2, HEY2, HFE, HINT3, IFNGR1, IPCEF1, IRAK1BP1, IRF4, KCNK17, KCNQ5, KCTD20, KHDC1, KIAA0408, KLHL32, LCA5, LMBRD1, LRRC1, MAD2L1BP, MCHR2, MCM3, MDFI, MEA1, MED23, MLN, MMUT, MOXD1, MRAP2, MRPS18A, MYO6, NFYA, NMBR, NR2E1, NT5DC1, NUDT3, NUP153, NUS1, OPRM1, PACRG, PAK1IP1, PDSS2, PEX3, PHACTR1, PKIB, PLAGL1, PLG, POPDC1, PPIL4, PREP, PRIM2, PRL, PRRC2A, PRSS35, PTK7, QRSL1, RHAG, RMND1, RNASET2, RNF144B, RNF8, RPF2, RPL7L1, RWDD1, SACK1B, SEC63, SERINC1, SERPINB1, SERPINB9, SHPRH, SLC16A10, SLC17A5, SLC25A27, SLC35A1, SLC35B3, SLC35F1, SMPD2, SNAP91, SNRNP48, SNX14, SNX3, SOBP, STK38, STX7, SUPT3H, SYNCRIP, TAAR1, TAB2, TFB1M, TFEB, TMEM170B, TNFAIP3, TPD52L1, TRAF3IP2, TRAM2, TRMT11, UST, VEGFA, VTA1, WTAP, XPO5, ZBTB2, ZDHHC14, ZNF451

Column: mmc1.xlsx-R5H4-Indian_Gene
Genes (159): ABCE1, ABCG2, ADGRL3, ADH1A, ADH1B, AGA, ALB, ANAPC4, ANKRD50, AP1AR, ARFIP1, ATP8A1, BMPR1B, CBR4, CCNA2, CCNI, CD38, CDKL2, CHIC2, CLRN2, CNOT6L, COMMD8, COPS4, CPE, CRMP1, CXCL13, CYP4V2, DCAF16, DCK, DCTD, DHX15, EDNRA, EIF4E, ELMOD2, ELOVL6, ENPEP, EXOC1, FBXO8, FBXW7, G3BP2, GAB1, GABRA2, GASK1B, GLRB, GNPDA2, GPM6A, GPR78, GRIA2, GRSF1, GRXCR1, GSTCD, GUCY1B1, HADH, HERC3, HHIP, HNRNPD, HNRNPDL, HPGDS, HS3ST1, HSD17B11, IL15, IL21, INTS12, IRF2, JADE1, JAKMIP1, JCHAIN, KIAA0232, KIT, KLF3, LAMTOR3, LAP3, LCORL, LDB2, LIAS, LRAT, LSM6, LYAR, MAD2L1, MAPK10, METAP1, METTL14, MFAP3L, MGST2, MMAA, MND1, MSMO1, MSX1, MTHFD2L, NAA15, NDNF, NDST3, NFKB1, NOA1, NOAZFP, NSG1, NUDT9, OCIAD2, ODAM, PAQR3, PARM1, PDLIM3, PLA2G12A, PLAC8, POLR2B, PPID, PPM1K, PPP2R2C, PPP3CA, PROM1, PRSS12, RAB28, RAB33B, RBPJ, RCHY1, RELL1, RHOH, RWDD4, SAP30, SCD5, SCLT1, SETD7, SGMS2, SLAIN2, SLC25A31, SLC7A11, SMAD1, SMARCA5, SMIM43, SPATA4, SPP1, SRP72, STAP1, STOX2, STX18, SULT1B1, TACR3, TAPT1, TBC1D1, TBC1D19, TLR1, TLR10, TLR2, TLR3, TMEM144, TMEM156, TMEM165, TMEM184C, TMEM33, TRAM1L1, TSPAN5, UBE2D3, UBE2K, UGDH, UGT2A3, USP38, USP46, VEGFC, WDR19

Column: mmc1.xlsx-R5H4-Human_Gene
Genes (513): AASDH, ABCE1, ABCG2, ABHD18, ABLIM2, ABRAXAS1, ACOX3, ACSL1, ADAD1, ADAM29, ADAMTS3, ADD1, ADGRA3, ADGRL3, ADH1C, ADH5, ADH6, ADH7, AFAP1, AFF1, AFG2A, AFP, AIMP1, ALB, ALPK1, AMBN, AMTN, ANAPC10, ANAPC4, ANK2, ANKRD17, ANKRD50, ANTXR2, ANXA10, ANXA3, ANXA5, AP1AR, APBB2, ARAP2, ARFIP1, ARHGAP10, ARHGAP24, ARHGEF38, ARL9, ARLN, ARSJ, ART3, ASB5, ASIC5, ASPNAT, ATP10D, ATP8A1, BANK1, BDH2, BEND4, BLTP1, BMP2K, BMPR1B, BOD1L1, BST1, BTC, C1QTNF7, C4orf17, C4orf33, C4orf51, CAMK2D, CASP3, CASP6, CBR4, CC2D2A, CCDC110, CCDC149, CCDC158, CCNI, CCSER1, CD38, CDKL2, CDS1, CENPC, CENPE, CENPU, CEP135, CEP44, CFAP299, CFAP96, CFAP97, CFAP99, CFI, CHIC2, CHRNA9, CISD2, CLCN3, CLGN, CLNK, CLOCK, CNGA1, CNOT6L, COL25A1, COPS4, COQ2, CORIN, COX18, COX7B2, CPE, CPEB2, CPZ, CRACD, CRMP1, CSN1S1, CTSO, CXCL13, CYP2U1, CYP4V2, CYTL1, DAPP1, DCAF16, DCHS2, DCK, DCLK2, DCTD, DCUN1D4, DDX60, DDX60L, DHX15, DKK2, DMP1, DNAJB14, DOK7, DSPP, EDNRA, EGF, EIF4E, ELF2, ELMOD2, ELOVL6, EMCN, ENAM, ENOPH1, ENPEP, ENPP6, EPHA5, ERVMER34-1, ETFDH, EVC, EVC2, EXOC1, FAM114A1, FAM13A, FAM149A, FAM184B, FAM193A, FAM241A, FAM47E, FAM47E-STBD1, FAM53A, FAT1, FAT4, FBXL5, FBXO8, FBXW7, FDCSP, FGF2, FGF5, FGFBP1, FGFR3, FGFRL1, FGG, FHDC1, FHIP1A, FIP1L1, FNIP2, FRAS1, FREM3, FRG1, FRYL, FSTL5, G3BP2, GAB1, GABRA2, GABRA4, GABRB1, GABRG1, GAK, GALNT7, GALNTL6, GASK1B, GATB, GBA3, GC, GLRA3, GLRB, GNPDA2, GNRHR, GPM6A, GPRIN3, GRIA2, GRID2, GRK4, GRPEL1, GRXCR1, GSTCD, GUCY1A1, GUCY1B1, GUF1, GYPB, GYPE, HADH, HAUS3, HELQ, HERC3, HERC5, HERC6, HHIP, HNRNPD, HOPX, HPF1, HPGD, HPGDS, HPSE, HS3ST1, HSD17B11, HSD17B13, HSPA4L, HTT, IBSP, IGFBP7, IL15, ING2, INPP4B, INTS12, INTU, IRF2, JADE1, JAKMIP1, KCNIP4, KCTD8, KDR, KIAA0232, KIT, KLB, KLF3, KLHL2, KLHL5, KLHL8, KLKB1, LAMTOR3, LARP1B, LARP7, LCORL, LDB2, LEF1, LIMCH1, LIN54, LNX1, LRAT, LRBA, LRP2BP, LRPAP1, LSM6, MAML3, MAN2B2, MANBA, MAP9, MAPK10, MCUB, MED28, MEPE, METAP1, METTL14, MFAP3L, MFSD8, MGARP, MGAT4D, MGST2, MMAA, MMRN1, MND1, MOB1B, MRPL1, MRPS18C, MTHFD2L, MTNR1A, MTTP, MUC7, MXD4, MYOZ2, N4BP2, NAA15, NAAA, NAF1, NCAPG, NDNF, NDST3, NDST4, NDUFC1, NEIL3, NEK1, NFKB1, NFXL1, NIPAL1, NKX6-1, NMU, NOA1, NOAZFP, NOCT, NOP14, NPFFR2, NPNT, NPY2R, NR3C2, NSD2, NSUN7, NUDT6, NUDT9, NUP54, NWD2, ODAPH, OPRPN, OSTC, PACRGL, PAICS, PALLD, PAPSS1, PARM1, PCDH10, PCDH18, PCDH7, PCGF3, PDCL2, PDE5A, PDE6B, PDGFC, PDGFRA, PDLIM3, PDLIM5, PDS5A, PGCKA1, PGM2, PGRMC2, PIGG, PITX2, PKD2, PLA2G12A, PLAC8, PLK4, PLRG1, POLN, POLR2B, PPA2, PPARGC1A, PPAT, PPEF2, PPM1K, PPP2R2C, PPP3CA, PRDM5, PRIMPOL, PRKG2, PRMT9, PROM1, PRSS12, PRSS48, PTPN13, QDPR, QRFPR, RAB28, RAP1GDS1, RAPGEF2, RASGEF1B, RBM46, RBM47, RBPJ, RCHY1, RELL1, REST, RFC1, RGS12, RHOH, RNF150, RNF175, RNF212, RRH, RXFP1, SAP30, SCARB2, SCD5, SCFD2, SCLT1, SCOC, SCRG1, SEC24B, SEC24D, SEC31A, SEL1L3, SEPSECS, SETD7, SGMS2, SH3BP2, SH3D19, SH3RF1, SHROOM3, SLAIN2, SLBP, SLC10A6, SLC10A7, SLC2A9, SLC30A9, SLC34A2, SLC39A8, SLC4A4, SLC7A11, SLC9B1, SLIT2, SMAD1, SMARCA5, SMARCAD1, SMIM14, SMIM31, SMR3A, SMR3B, SNCA, SNX25, SORBS2, SORCS2, SPARCL1, SPATA18, SPATA4, SPCS3, SPMAP2L, SPMIP2, SPOCK3, SPON2, SPP1, SPRY1, SRD5A3, STAP1, STBD1, STIM2, STK32B, STOX2, STPG2, STX18, SULT1E1, SYNPO2, TACR3, TADA2B, TAPT1, TBC1D1, TBC1D14, TBC1D19, TBC1D9, TBCK, TDO2, TEC, TECRL, TENM3, TET2, THAP9, TLL1, TLR10, TLR6, TMA16, TMEM131L, TMEM144, TMEM150C, TMEM154, TMEM156, TMEM165, TMEM192, TMPRSS11A, TMPRSS11D, TNIP3, TRAPPC11, TRIM2, TRIM60, TRIML1, TRMT10A, TRMT44, TRPC3, TSPAN5, TTC29, TXK, UBA6, UBE2D3, UBE2K, UCHL1, UCP1, UGDH, UGT2A1, UGT2A2, UGT2B4, UGT8, UNC5C, USO1, USP38, USP46, USP53, UVSSA, VEGFC, WDFY3, WDR1, WDR17, WDR19, WFS1, WWC2, YTHDC1, ZBED11, ZBTB49, ZCCHC4, ZFYVE28, ZGRF1, ZNF518B, ZNF827

Column: mmc1.xlsx-R5H4-Indian; mmc1.xlsx-R5H4-Human
Genes (121): ABCE1, ABCG2, ADGRL3, ALB, ANAPC4, ANKRD50, AP1AR, ARFIP1, ATP8A1, BMPR1B, CBR4, CCNI, CD38, CDKL2, CHIC2, CNOT6L, COPS4, CPE, CRMP1, CXCL13, CYP4V2, DCAF16, DCK, DCTD, DHX15, EDNRA, EIF4E, ELMOD2, ELOVL6, ENPEP, EXOC1, FBXO8, FBXW7, G3BP2, GAB1, GABRA2, GASK1B, GLRB, GNPDA2, GPM6A, GRIA2, GRXCR1, GSTCD, GUCY1B1, HADH, HERC3, HHIP, HNRNPD, HPGDS, HS3ST1, HSD17B11, IL15, INTS12, IRF2, JAKMIP1, KIAA0232, KIT, KLF3, LCORL, LDB2, LRAT, LSM6, MAPK10, METAP1, METTL14, MFAP3L, MGST2, MMAA, MND1, MTHFD2L, NAA15, NDNF, NDST3, NFKB1, NOAZFP, NUDT9, PARM1, PDLIM3, PLA2G12A, PLAC8, POLR2B, PPM1K, PPP2R2C, PPP3CA, PROM1, PRSS12, RAB28, RBPJ, RCHY1, RELL1, RHOH, SAP30, SCD5, SCLT1, SETD7, SGMS2, SLAIN2, SLC7A11, SMAD1, SMARCA5, SPATA4, SPP1, STAP1, STOX2, STX18, TACR3, TAPT1, TBC1D1, TBC1D19, TLR10, TMEM144, TMEM156, TMEM165, TSPAN5, UBE2D3, UBE2K, UGDH, USP38, USP46, VEGFC, WDR19

Column: mmc1.xlsx-R6H5-Indian_Gene
Genes (201): ADCY2, ADRB2, AGGF1, AMACR, ANKH, ANKRA2, ANKRD34B, APBB3, ARB2A, ARL15, ARRDC3, ATP6V0E1, B4GALT7, BRD9, BRIX1, CCDC69, CCL28, CCNB1, CCNH, CCT5, CDC23, CDC42SE2, CDK7, CDO1, CETN3, CMBL, CNOT6, CNOT8, CPLX2, CSNK1A1, CSNK1G3, CTNNA1, CTXN3, CXCL14, CXXC5, CYFIP2, CYSTM1, DAP, DCP2, DCTN4, DDX4, DDX46, DELE1, DEPDC1B, DRD1, DROSHA, DTWD2, DUSP1, EFNA5, ELOVL7, ENC1, ETF1, EXOC3, FAF2, FAM13B, FAM169A, FAM174A, FAM53C, FAXDC2, FBXL7, FBXW11, FCHO2, FEM1C, FGF1, FGF10, G3BP1, GABRA1, GABRB2, GABRG2, GFM2, GHR, GIN1, GLRA1, GNPDA1, GPX3, GRAMD2B, GRIA1, GZMK, HEXB, HMGCS1, HOMER1, HTR1A, IK, IL12B, IL13, IL3, IL6ST, INSYN2B, IRF1, ISOC1, ITGA2, ITK, JAKMIP2, KCNMB1, KCTD16, KIF2A, KLHL3, LCP2, LECT2, LHFPL2, LIX1, LMBRD2, LMNB1, LRRTM2, MACROH2A1, MAP1B, MAT2B, MATR3, MBLAC2, MEF2C, MINAR2, MRPL22, MSX2, MTMR12, MYOZ3, MZB1, NDFIP1, NDST1, NDUFAF2, NREP, NUDT12, OTULIN, OTULINL, OXCT1, P4HA2, PAIP2, PCYOX1L, PDE6A, PDLIM4, PFDN1, PGGT1B, PHAX, PHYKPL, PIK3R1, PLCXD3, PPWD1, PSD2, RAB3C, RARS1, RASGEF1C, RBM22, RBM27, RETREG1, RGMB, RGS7BP, RHOBTB3, RIOK2, RNF14, SAP30L, SAR1B, SEMA5A, SETD9, SFXN1, SHISAL2B, SKP1, SLC12A2, SLC1A3, SLC25A46, SLC30A5, SLC38A9, SLC6A3, SLC6A7, SLU7, SMAD5, SNCB, SNX18, SNX2, SNX24, SPOCK1, SQSTM1, SREK1IP1, SRFBP1, SSBP2, ST8SIA4, TAF9, TCOF1, TENT2, TENT4A, TERT, THG1L, TICAM2, TMED7, TMED9, TMEM174, TRAPPC13, TRIM23, TRIM36, TSPAN17, TTC1, TTC33, UBE2B, UBLCP1, UBTD2, UTP15, VDAC1, WDR55, YIPF5, ZBED3, ZCCHC10, ZMAT2, ZNF622

Column: mmc1.xlsx-R6H5-Human_Gene
Genes (612): ABLIM3, ACOT12, ACSL6, ACTBL2, ADAM19, ADAMTS12, ADAMTS16, ADAMTS19, ADAMTS2, ADAMTS6, ADCY2, ADGRV1, ADRA1B, AFAP1L1, AFF4, AGGF1, AGXT2, AHRR, ALDH7A1, AMACR, ANKDD1B, ANKH, ANKHD1, ANKHD1-EIF4EBP3, ANKRA2, ANKRD31, ANKRD33B, ANKRD55, ANXA6, AP3B1, AP3S1, APC, ARAP3, ARB2A, ARHGAP26, ARHGEF28, ARHGEF37, ARL14EPL, ARL15, ARSB, ARSK, ATG10, ATG12, ATOX1, ATP10B, ATP6V0E1, BASP1, BDP1, BHMT2, BOD1, BRD8, BRD9, BRIX1, BTNL8, C1QTNF2, C1QTNF3, C5orf15, C5orf22, C5orf24, C5orf34, C5orf46, C5orf47, C5orf58, C5orf63, C6, C7, C9, CAMK2A, CAMK4, CANX, CAPSL, CARD6, CAST, CATSPER3, CCDC112, CCDC125, CCDC127, CCDC152, CCDC69, CCL28, CCNG1, CCNH, CCNI2, CCNJL, CCNO, CCT5, CD180, CDC20B, CDC23, CDC25C, CDC42SE2, CDH10, CDH12, CDH18, CDH6, CDH9, CDHR2, CDK7, CDKL3, CDO1, CDX1, CENPK, CEP120, CEP72, CERT1, CETN3, CFAP90, CHD1, CHSY3, CKMT2, CLINT1, CLPTM1L, CLTB, CMBL, CMYA5, CNOT6, CNOT8, COL23A1, COMMD10, CPEB4, CPLANE1, CPLX2, CREBRF, CRHBP, CSF1R, CSNK1A1, CSNK1G3, CTNNA1, CTNND2, CTXN3, CWC27, CXXC5, CYFIP2, CYSTM1, DAB2, DAP, DCP2, DCTN4, DDX4, DDX46, DELE1, DEPDC1B, DHFR, DIAPH1, DIMT1, DMGDH, DMXL1, DNAH5, DNAJC18, DNAJC21, DOCK2, DPYSL3, DRD1, DROSHA, DTWD2, EBF1, ECSCR, EDIL3, EFNA5, EGFLAM, EIF4E1B, EIF4EBP3, ELL2, ELOVL7, ENC1, EPB41L4A, ERAP1, ERAP2, ERBIN, ERCC8, ERGIC1, ESM1, ETF1, F2R, F2RL1, FABP6, FAF2, FAM114A2, FAM13B, FAM151B, FAM169A, FAM174A, FAM193B, FAM53C, FAM81B, FAT2, FAXDC2, FBN2, FBXL17, FBXL7, FBXO38, FBXW11, FCHO2, FEM1C, FER, FGF1, FGF10, FGF18, FLT4, FNIP1, FSTL4, FYB1, G3BP1, GABRA1, GABRA6, GABRB2, GABRG2, GABRP, GALNT10, GAPT, GDF9, GDNF, GEMIN5, GFM2, GFPT2, GHR, GIN1, GLRA1, GMCL2, GOLPH3, GPBP1, GPR151, GPRIN1, GPX3, GRAMD2B, GRIA1, GRPEL2, GTF2H2, GTF2H2C, GTF2H2C_2, GZMK, HAPLN1, HARS1, HAVCR1, HCN1, HDAC3, HEXB, HMGCR, HMHB1, HMMR, HNRNPA0, HOMER1, HRH2, HSD17B4, HSPA4, HSPA9, HTR1A, HTR4, ICE1, IL12B, IL31RA, IL6ST, IL7R, INSYN2B, IPO11, IQGAP2, IRF1, IRX2, ISOC1, ITGA1, ITGA2, ITK, JADE2, JAKMIP2, JMY, KCNIP1, KCNMB1, KCNN2, KCTD16, KDM3B, KIAA0825, KIF20A, KIF2A, KIF3A, KLHL3, LARP1, LARS1, LCP2, LECT2, LHFPL2, LIFR, LIX1, LMBRD2, LMNB1, LNPEP, LPCAT1, LSM11, LVRN, LYRM7, MACIR, MACROH2A1, MAML1, MAN2A1, MAP1B, MAP3K1, MAPK9, MARVELD2, MAST4, MAT2B, MATR3, MBLAC2, MCC, MCCC2, MCTP1, MED7, MEF2C, MEGF10, MEIKIN, MFAP3, MGAT4B, MIER3, MOCS2, MRNIP, MROH2B, MRPL22, MRPS27, MRPS30, MSH3, MTMR12, MTREX, MTRR, MTX3, MYO10, MYOZ3, N4BP3, NADK2, NDFIP1, NDST1, NDUFA2, NDUFAF2, NDUFS4, NEURL1B, NIM1K, NIPAL4, NIPBL, NLN, NME5, NMUR2, NNT, NPM1, NPR3, NR2F1, NR3C1, NREP, NRG2, NSD1, NSG2, NSUN2, NUDT12, NUP155, OCLN, OSMR, OTP, OTULIN, OXCT1, P4HA2, PAM, PANK3, PARP8, PCBD2, PCDH12, PCDHA1, PCDHA10, PCDHA11, PCDHA12, PCDHA13, PCDHA2, PCDHA3, PCDHA4, PCDHA5, PCDHA6, PCDHA7, PCDHA8, PCDHA9, PCDHAC1, PCDHAC2, PCDHB14, PCDHB3, PCDHB6, PCDHGA1, PCDHGA10, PCDHGA11, PCDHGA12, PCDHGA2, PCDHGA3, PCDHGA4, PCDHGA5, PCDHGA6, PCDHGA7, PCDHGA8, PCDHGA9, PCDHGB1, PCDHGB2, PCDHGB3, PCDHGB4, PCDHGB5, PCDHGB6, PCDHGB7, PCDHGC3, PCDHGC4, PCDHGC5, PCSK1, PDCD6, PDE4D, PDE6A, PDE8B, PDLIM4, PDZD2, PELO, PFDN1, PGGT1B, PHYKPL, PIK3R1, PJA2, PKD2L2, PLAC8L1, PLCXD3, PLEKHG4B, PLK2, PLPP1, POC5, POLK, POLR3G, PPARGC1B, PPIP5K2, PPP2CA, PPP2R2B, PRDM6, PRDM9, PRELID2, PRKAA1, PRLR, PROB1, PRR16, PSD2, PTCD2, PWWP2A, RAB3C, RAD1, RAD17, RAD50, RAI14, RANBP17, RANBP3L, RAPGEF6, RARS1, RASA1, RASGEF1C, RASGRF2, RBM22, RBM27, REEP5, RELL2, RETREG1, RGMB, RGS7BP, RHOBTB3, RICTOR, RIMOC1, RIOK2, RMND5B, RNF130, RNF14, RNF145, RNF180, RNF44, ROPN1L, RUFY1, S100Z, SAP30L, SAR1B, SCAMP1, SEC24A, SEMA5A, SEMA6A, SERINC5, SETD9, SGCD, SGTB, SH3PXD2B, SH3RF2, SH3TC2, SHISAL2B, SHROOM1, SIL1, SIMC1, SKIC3, SKP2, SLC12A2, SLC12A7, SLC1A3, SLC22A4, SLC22A5, SLC25A46, SLC25A48, SLC26A2, SLC27A6, SLC36A1, SLC36A2, SLC36A3, SLC38A9, SLC45A2, SLC6A18, SLC6A19, SLC6A3, SLC6A7, SLC9A3, SLCO4C1, SLCO6A1, SLF1, SLIT3, SLU7, SMAD5, SMIM23, SNCAIP, SNCB, SNX18, SNX2, SNX24, SOX30, SPARC, SPATA24, SPATA9, SPEF2, SPINK1, SPINK13, SPINK14, SPINK5, SPINK6, SPOCK1, SPRY4, SQSTM1, SRD5A1, SREK1, SREK1IP1, SRFBP1, SRP19, SSBP2, ST8SIA4, STARD4, STC2, STK10, STK32A, SV2C, SYNPO, TARS1, TBC1D9B, TBCA, TCERG1, TCF7, TCOF1, TENM2, TENT2, TENT4A, TERT, TGFBI, THBS4, THG1L, TICAM2, TMCO6, TMED7, TMED7-TICAM2, TMEM161B, TMEM167A, TMEM171, TMEM174, TMEM232, TMEM267, TNFAIP8, TNIP1, TNPO1, TRAPPC13, TRIM23, TRIM36, TRIO, TRPC7, TSLP, TTC1, TTC23L, TTC33, TXNDC15, UBE2B, UBE2D2, UBE2QL1, UBTD2, UGT3A1, UIMC1, UNC5A, UQCRQ, UTP15, VCAN, VDAC1, WDR36, WDR41, WDR70, WWC1, XRCC4, YIPF5, YTHDC2, ZBTB35, ZCCHC10, ZFP2, ZFR, ZFYVE16, ZNF346, ZNF354A, ZNF354C, ZNF366, ZNF454, ZNF474, ZNF608, ZSWIM6
